Paper: PMC5007710
Source: Rummagene, which extracts columns of genes from supplementary tables. Genes are given as human symbols even where the study used another organism, and not in the table's order.

Column: microarrays-01-00044.nxml--Symbol
Caption: analyses. The genes whose mRNA expression correlated with withaferin A diacetate are shown in **Table 2**  Correlation of constitutive mRNA expression of genes identified by compare analyses with IC50 values for withaferin A diacetate of 60 tumor cell linesCluster 1:CORO1ALSM2HCLS1Cluster 2:unknownPLS3RAD54LRPL5IKZF1DLG2RPS23RNF138LCP1LAMB1SH3BP4UACABCAR3ZNF112LOC440055UnknownALDH7A1ADAM9TRIM3ITGB1RGS12TJP1ASAP2STMN4WASNACANASPLOC729362GNA11Cluster 3:CD53PPIHPTPN7ANXA2P3ANXA2
Genes (32): STMN4 RAD54L ANXA2 RGS12 CD53 LCP1 LAMB1 SH3BP4 WAS PTPN7 ADAM9 RNF138 PLS3 DLG2 RPL5 TJP1 NASP HCLS1 ASAP2 ALDH7A1 IKZF1 LSM2 ITGB1 TRIM3 UACA CORO1A NACA PPIH ZNF112 BCAR3 GNA11 RPS23
